Gene lists read by software from the paper's tables and supplementary files (Rummagene). Names were converted to human gene symbols, whatever the organism studied; row order is not kept.

Genes (8): CCL2 CCL5 IL13 IL18 IL2 IL4 IL6 KITLG
Column: v1.xml-Table_3-Analyte

Paper: PMC5522727
